Gene lists read by software from the paper's tables and supplementary files (Rummagene). Names were converted to human gene symbols, whatever the organism studied; row order is not kept.

Genes (18): GPANK1, MSH5, SUPT20H, C6orf47, BBS9, PRB3, PLAC8, CLIC1, C7, C3, TBL1XR1, BAG6, C6, C2, C4A, C5, C12orf57, C9
Column: mrr-4-1-3.nxml-Table_1-Sample_ID

Genes (16): TBL1XR1, BBS9, C2, C6orf47, SUPT20H, GPANK1, C12orf57, C5, PLAC8, PRB3, C7, C6, C9, C3, ID1, C4A
Column: mrr-4-1-3-SupplementaryMaterials.pdf-1-Sample

Paper: PMC11977371
